Paper: PMC9570436
Gene lists read by software from the paper's tables and supplementary files (Rummagene). Names were converted to human gene symbols, whatever the organism studied; row order is not kept.

Column: ijms-23-10985.nxml--Human
Genes (7): CLP1 CPSF1 CPSF2 CPSF3 CPSF4 FIP1L1 WDR33
